Paper: PMC6850663
Gene lists read by software from the paper's tables and supplementary files (Rummagene). Names were converted to human gene symbols, whatever the organism studied; row order is not kept.

Column: CA-32-354.nxml--Marker
Caption: hES cells must express the molecular markers of pluripotent cells (see Table **1**)  hES Cell Markers and GenesOCT4SOX2NANOGBMP4GDF3REX1ESG1DPPA2DPPA4hTERTTRA1‐60/81
Genes (7): BMP4, DPPA2, DPPA4, GDF3, NANOG, POU5F1, SOX2
